Paper: PMC8126170
Source: Rummagene, which extracts columns of genes from supplementary tables. Genes are given as human symbols even where the study used another organism, and not in the table's order.

Column: 12903_2021_Article_1621.nxml--Name
Caption: contains 5 × green or colorless GoTaq® Flexi Buffer reaction (4 µl), magnesium chloride (MgCl**2**)  The sequence and length of the primers (RT-PCR)GAPDHCD73CD105CD146CD34CD45CD11b
Genes (5): MCAM PTPRC NT5E CD34 GAPDH
